Paper: PMC12035649 (part 1 of 2)
Source: Rummagene, which extracts columns of genes from supplementary tables. Genes are given as human symbols even where the study used another organism, and not in the table's order.

Column: CTM2-15-e70319-s014.xlsx-meta-programs_in_GC-MP1
Genes (49): TUBA1A PAX6 CADPS SCG2 TUSC3 PCSK1 NKX2-2 HEPACAM2 SYT7 ST18 SSTR2 EGR3 PCSK1N ISL1 TTR ENPP2 QPCT VSTM2L CPE MAP1B MS4A8 FEV F10 TM4SF4 CHGB SYT5 VGF SCG3 CACNA1A EGR4 CHGA SCG5 RFX6 PAM BEX1 NEUROD1 SCGN LY6H INSM1 VWA5B2 RBP1 SNAP25 CRYBA2 SLC29A4 GFRA3 PROX1 KCTD12 RIMBP2 KIF1A

Column: CTM2-15-e70319-s014.xlsx-meta-programs_in_GC-MP2
Genes (50): VSIG1 MUCL3 CTSE MXD1 SLC5A5 GCNT3 GPRC5A GSN CLDN18 GKN1 MUC13 FCGBP PLAUR SDCBP2 PI3 TFF1 APOL1 COL17A1 LIPH LMO7 MUC5AC CEACAM6 ANXA10 TFF2 PSAPL1 GKN2 LGALS9C KRT20 PLAC8 TSPAN1 CEACAM5 DUOX2 RNASE1 LAMC2 CDHR2 PHGR1 DUOXA2 DSC2 IFI27 MUC17 AKR1B10 TM4SF1 DDX60 CYP3A5 BCAS1 CAPN8 SYTL2 LAMB3 PSCA ANKRD36C

Column: CTM2-15-e70319-s014.xlsx-meta-programs_in_GC-MP3
Genes (49): CREM EVL RHOH LCK CST7 LAPTM5 SAMSN1 ARHGDIB CD3E GZMA CD3D PRF1 VIM CD2 WIPF1 GNG2 CD247 HCLS1 CD48 FYN CD53 CD69 NKG7 LCP1 SPOCK2 S100A4 CD37 LSP1 FYB1 CCL5 KLRB1 PTPRCAP CD8A HCST CD7 CLEC2B PTPRC RAC2 IL7R SRGN CD52 CORO1A CXCR4 SYTL3 CYTIP GZMB ALOX5AP RGS1 CD3G

Column: CTM2-15-e70319-s014.xlsx-meta-programs_in_GC-MP4
Genes (50): KIF20B BIRC5 CKS2 HMGB2 CDC20 PBK CENPF PRC1 CCNB2 UBE2C STMN1 ASPM CEP55 HMMR TUBA1B ASF1B TACC3 NUSAP1 CENPE ZWINT TPX2 TYMS CCNB1 CKS1B KIFC1 TUBB IQGAP3 CCNA2 TK1 PCLAF H2AZ1 RRM2 MKI67 PLK1 HMGN2 DTYMK TOP2A CDCA8 PTTG1 HJURP CENPW SMC4 ANLN GTSE1 CDK1 TROAP MAD2L1 CDKN3 AURKB DLGAP5

Column: CTM2-15-e70319-s014.xlsx-meta-programs_in_GC-MP5
Genes (49): PPIA RPS4X SEC61G BTF3 C1QBP ATP5MC1 SNRPD1 H2AZ1 MPC2 RPL5 RPSA MGST3 RPS23 TXN GPX2 PEBP1 UQCRH ATP5MC3 NME2 ATP5MC2 SNRPE S100A16 RPS17 ADH1C RPS8 NDUFB9 SLC25A5 RPS13 NME1 ANXA4 RPL37A MRPS24 COXFA4 MGST1 S100A11 UQCR10 RPS7 SNRPF RANBP1 NDUFAB1 AGR2 S100A10 MIF SNRPG RPL7 SPCS1 RPS3A RPL23A RAN

Column: CTM2-15-e70319-s014.xlsx-meta-programs_in_GC-MP6
Genes (46): AQP5 LIPF SELENOM CTSF MUC6 SERPINA1 CXCL17 BPIFB1 CLU DCHS2 WFDC2 TCN1 CREB3L4 SLC12A2 CA9 ZG16B LTF GP2 REG3A PDIA2 ARHGDIG HPN A4GNT NNMT FMOD MIA NUCB2 CLDN2 S100A1 KCNE2 CXCL2 PGC FUT9 COL11A2 CCN1 IGFBP2 PPP1R1B CD74 PIGR REG1A SERPINA3 PGA3 PRR4 FAM3D LYZ CCN2

Column: CTM2-15-e70319-s014.xlsx-meta-programs_in_GC-MP7
Genes (41): H2BC15 TAF4B SOX4 RND3 RASL11A H2AC8 H3C3 PLK2 H2AC11 TNFRSF10D EGR1 H4C3 CSRNP2 MAFB ANKRD37 POLR2A H2AC17 H4C2 H3C1 H2AC16 HSPA2 H2BC3 HSPA1B ANGPTL4 ID2 ATF3 H3C7 IER3 AREG FOSB GADD45B CXCL3 HES1 CXCL2 PIK3R3 H3C10 NR4A1 RASD1 CSKMT HSPH1 RHOB

Column: CTM2-15-e70319-s013.xlsx-Research_to_compare-Unnamed_2
Genes (1456): CHD7 FSTL3 SPARC FERMT3 CSF2RB TPM1 KCNH2 HMBS PRRC2C ECH1 RASSF4 DKC1 LHPP GOLIM4 NUSAP1 RND3 IER3 ARL5B CUBN PGK1 CYCS ASNS SMARCA5 HBD MSH6 ZNF581 CCL20 BTG2 ANGPTL4 GADD45A GP9 TMEM258 STMN1 GRN DHCR24 HSPA2 VEGFA PLPPR1 SLC27A5 RAN ASAH1 SULT2B1 MEF2C KLHL4 IGLL1 MSRA ATP6AP1 ZEB2 SLC67A1 UGT8 PET100 YARS1 SSBP1 ASF1B NDUFS2 MPO PAXBP1 HLA-DQA1 EGLN3 SGK1 EDNRB ANGPTL2 STAM HM13 WDR54 FOSB AHCY PLAAT4 MYADM MANF RSPH1 PARP14 C4BPA COX17 TOP2A PKIA MFSD2A APRT MMRN1 RAD51AP1 SLC17A3 DHFR FLNA CREB5 SESN3 GPR17 NRN1 MGST1 MRPL3 CES2 DCAF13 CST3 SLC16A3 LACTB2 IGFBP3 C1QBP SUZ12 H3-3A CAVIN2 AKAP12 CLSPN KLF12 LAMB3 CDC6 APLP2 ATP5MC3 IFI35 NDUFB8 CARS1 ROMO1 S100A6 LRRC8A ODC1 FBLN1 PCMT1 WSB1 NBEAL1 GTSE1 HSD17B11 CCT5 SERPINA1 SOX8 VSIG2 MAP1LC3B IRF1 ARPC1B KDM6B SPRY4 PDIA3 CDK1 ABAT SMC5 CEACAM5 DCX CALM2 RBP1 HSPA9 GJA1 DDX39A ATP6V0A2 ITGAV NSG2 C3 COX6B1 TTYH1 APLP1 SMIM24 MUC4 PXMP2 CLEC11A SNRPD3 DNAJB11 RPN2 GSTA2 EIF5B KRT6A SELENOP MT2A PSME2 SAT1 RTKN GINS2 BLVRB EREG APOC1 GPRC5A PDIA6 FREM1 COA3 RRM1 MS4A8 TACSTD2 GFRA3 SLC35B1 PMEPA1 COL6A3 CCND3 PDPN SPRR2D KLK6 EPRS1 HBG2 CENPU ASPM S100A16 DNMT1 TIMP3 PAK3 FKBP2 NDUFA3 SELL COX5A PSMA4 PRC1 CTSG DAB2 SPRR3 TOB1 TNFSF13B TUBA1B GYPB ITGB6 LSM7 SPA17 BDP1 GPX3 PSMB1 MT1X HBEGF RIF1 FOLR1 AVP ANK1 ATAD5 PBK MRPL45 TJP1 LGALS4 MLANA PFKFB3 CACNA2D2 MKI67 MDK RAB37 SNRPD1 MCL1 NDUFC1 TYMP CIMAP1B TSPAN8 KNSTRN TFF3 NOP16 TMEM144 RGS10 GMNN HIP1 GFAP ZMYM2 ATP5ME HLA-DPA1 ZFP36L2 FABP7 GEM MAP3K1 EMP3 BGN RANBP1 ZBTB38 AKR1C1 NDUFA7 PRDX4 HIPK2 GAP43 CD79A REXO2 RSRC2 PLAC8 SCRG1 DNAJC9 TGFBI PEAK1 ATAD2 PIR KRT15 MS4A3 APEX1 GGH AKAP9 SLC2A1 KDELR2 KLHL24 CIMAP3 OMG UROD EIF3F SPEN NOP58 HK2 TAGLN OS9 ANAPC11 ARID5B GLYAT ID1 CD24 TUBB4A H2AC25 S100A1 DNALI1 ENO1 CCL2 CLDN18 REV3L CYTL1 AGT CFAP144 TCEAL7 EIF3A TNFRSF21 QPCT S100A4 CDC20 CSRNP1 MRTO4 KLF6 CXCL8 TAGLN3 ZWINT COL17A1 RNASEH2A PPIB TNFRSF14 SPINK1 RARRES1 GPC2 ID3 TKT EMP1 HSPA6 DHRS3 HAPLN2 CRIP2 PPP1R14B NOA1 SEL1L3 ADM KLHDC8A FAM162A CLINT1 CA12 SERINC5 EBNA1BP2 AZGP1 KYNU ASH1L ATP5MK FKBP5 PKMYT1 GATA1 CLDN23 DCTPP1 DLGAP5 TACC3 ECT2 DHCR7 SERPINB3 SPAG9 ERLEC1 HPGD EIF2S3 SNRPD2 CDK2AP2 NDUFB2 LGALS3BP PMEL EPCAM LIMA1 DUOX2 STAT1 TM9SF2 PIGT CXCL2 STXBP6 MLF1 RDH10 ATP1B2 MUC5B CTNNBL1 C1QTNF4 SIRT2 SCGB3A2 NPTX2 FXYD3 C1R SUSD2 MRPS31 CCNL1 CCN1 ALDH3A1 TPI1 SOX5 PDRG1 MAP2 KIF5C TRIO TOMM40 CCNB1 DNAJB9 SPARCL1 GYPC PPP1R14A RNASE2 PDLIM7 KPNA2 COL6A1 LDLR CKB MAX MYL9 IFITM1 PKM BEX2 ZMYND8 ANXA2 TCN1 SELENOK THBS2 BCAN KRT7 ITGA6 EDN1 LPCAT1 ALPL TGFB1 BPIFB1 COL3A1 HLA-E GSTO1 CKAP4 NEU4 CCPG1 GPI AQP4 SPRR2A SELENOS SLC40A1 CITED2 ASS1 SRSF7 SNRPB2 COL1A1 SAA2 CAST EIF3M RRAGD SERPINF1 MYL12A HYOU1 SMOC1 MPZL1 PNISR SSB RAB27B TIMM13 CST7 DDIT4 P4HA1 MOBP CDKN1A FECH NDUFB1 CENPK ANXA10 IL1RAP CXCL14 PACS2 TMEM176A PHGDH BBOX1 PDLIM1 AQP1 CENPE SCG2 KRT23 HLA-DMA NRGN TMEM106C CCNA2 HLA-A CAVIN3 HMGA1 ENO2 FBXO7 TUBA1A JPT1 SLC48A1 TMEM91 PDZD8 PLTP PF4 NOB1 JUN EPS8L1 COX8A KIF23 PLOD2 GPR143 NBL1 DAPL1 PBX1 CEBPG CDH17 NFKBIA ERRFI1 STMN4 RNASE1 S100B SRPRB SOX6 NDRG2 HLA-B PLA2G10 PDIA4 ZNF106 OSER1 ABCA3 SLAIN1 SH3BGRL3 CCT8 APOM TOP1MT LYRM4 SDCBP2 NFKBIZ AVPI1 BNIP3 GUCY1B1 RANBP2 ENAH TMSB4X IFIT3 SERPINE2 PSMB9 SLC1A3 EGR2 ASPN MXI1 TPX2 PPIF CEBPB ANLN PSENEN SERPINE1 DPM1 DLL1 MINPP1 CCDC174 CLDND1 AKR7A3 CCDC69 RAB3IP PCSK1N CCNB2 SYNGR1 RFC4 TPSB2 SYT1 FHL2 CCNG1 PNRC1 EIF3E A2M FGFBP3 SDR16C5 MIOX ZMYM4 SLC25A37 LRRK2 LY6D GRAMD2B EIF5A RHOC SRPRA SNX10 ID4 H1-5 NQO1 DYNLT2B KRT13 GADD45B MYC ANKRD12 DNAH5 UBE2T S100A7 DMBT1 SFTPA2 NUPR1 SYNE2 SPRR1B BTG1 SAA1 SPOCK3 UQCRQ HMGN2 COXFA4L2 NDUFA9 SOX4 ATF3 MMP7 YBX1 TIMP2 RGS18 TM4SF1 CD9 POLR2G NOL3 MORN2 LDHB APP CSF3R SNRPF TBC1D7 PARP9 SIVA1 ANKRD28 IFI27 RHOD KIF20B PLK1 MAN1A2 CLDN11 ARF4 CST6 ZMYND10 DSC2 NSG1 PKIG SNRPB STC1 CD55 NAMPT ANXA1 NUCB2 RTCB NDUFS6 VCL GOLGB1 HMGN1 IGFBP6 HES1 CDCA4 CENPF JUNB FKBP11 E2F1 DDX5 PSMB8 IFITM3 KIF2C PTTG1 SEC61G TCF4 OLIG1 NEDD8 BMP2K TAF1D LXN S100P KRT19 HLA-DRA MT1E MITF LUC7L3 HBB ACSM2A TANC2 RGR CA10 CLIC3 BCAS1 PACC1 DNAJB1 LOX PTPN11 LAPTM4A MLC1 RPL22L1 PHF3 FABP5 UCHL1 DCN AK1 STOM LUM UBL5 NDUFS5 OAS1 CTSK CPA3 ITM2C NPC2 SHMT2 LMO7 DDX24 PHLDA1 ITGA2B DST MAD2L1 SLC44A4 DLX5 UBAC1 SMIM5 SERPINH1 CNRIP1 VSIG1 MAGED2 PRKAR2B PEBP4 BIRC5 ANP32B ZYX MUC13 SERPINB1 GNL3 LHFPL3 CDC45 PPP1R15A MID1IP1 ITGB1 AZU1 SLC6A13 MUCL3 P2RX7 EFHC1 RARRES2 DDC CD27 FGF12 BNIP3L LGALS2 AREG MCM7 TMEM45A RAP1B NOP56 DDIT3 GPR137B NUP37 ACSM2B FBL AOC1 TFF2 NOP10 FN1 SLPI TMEM176B PLP2 PDZK1IP1 HLA-C COL4A2 CA1 DNAJC3 PDZK1 H1-4 LYST SFTA2 ZNF638 PMAIP1 HBQ1 CCN2 ISG20 ARL14 LIMS1 SLC1A1 LMAN2 NR4A1 RPS29 EIF4EBP1 SCD RBFOX2 EIF3D CKS1B LMAN1 STMN2 KLF1 DSEL SUMO2 HEPN1 SLC45A2 NCOA7 MCM6 KRT8 SCGB1A1 PDHA1 MLEC MCM2 CD34 SNRPE PCM1 EPHA2 PRMT1 LSM4 ATP1B1 CDCA5 RTN1 BAALC LMF1 PTGDS NKAIN4 DRC9 RAB38 MMP2 FCER1G AGR2 UBXN4 CLU ATOX1 FSTL1 TMEM14C BPTF IMPDH2 GPX2 PRDX1 WIPI1 GLYATL1 CES1 CRYAB HLA-DPB1 PDGFRA FCRL5 BIRC3 TFR2 GATM LAMA3 PDE4C HSPD1 HES6 MPP1 SLIRP DDAH2 CRABP2 MACF1 PA2G4 DNAJA1 ARHGEF7 NPDC1 ERO1A IGFBP4 ALDH1A3 CHAF1A RFX4 SEMA3B CADPS LYZ LCN2 LRPAP1 GPNMB CEACAM7 MYBL2 TRIB3 ITPKC HTRA1 FRMD5 TTC3 ELL2 IER2 PLIN2 RHOB MTHFD2 SOX11 VMO1 CASP3 NTRK2 FCGRT SFTPB CD36 FAM107B SCD5 EGFL8 TM4SF4 BIN2 KLF4 ALDOA RPS21 PLAUR ALDH1A1 CAV1 FNBP1L PTHLH LARP6 ELF3 ERH GBP1 ISG15 CNP GCNT3 ADA2 TF SON ATRX TPPP3 S100A10 MT-ND6 PSMB6 BZW2 MRPL13 APOD AK4 NFE2 IGL LAMC2 MT1A SH3BP5 HAGH DYNLRB2 CENPA PRSS22 SPON2 HMGB1 EIF4B PPA1 ASCL1 PRAP1 PSAP CTSL MUC5AC MAFF HSPH1 PIM1 UACA FKBP4 ANKRD36C MAG LAMP1 PDCD4 PSMD13 PLAAT3 NDUFB4 DERL3 TFDP2 UTRN LGALS3 PLSCR1 TNFAIP3 ICAM4 VASP CAMK2D TNC IFI6 TAGLN2 CXADR HPGDS SAMD4A RRBP1 VIM PDK4 DNAAF1 SPCS2 HEXB LIF MRPL10 PLK2 TNFRSF12A SEC63 NDUFA1 HOPX ATP5MC1 PRSS23 IL32 TSPAN1 XRCC6 APOE F3 RCAN1 VCAM1 TUBB VCAN DLL3 ITGA3 IGFBP2 GNG3 MBP WFDC2 AHCTF1 H2AC20 ACAT2 PMP2 SLC47A2 SRM UQCR10 PLAU CNTN1 EIF4A1 CFI ITGB7 ATP1A2 LDLRAD3 OST4 CTNNAL1 AURKA KRT18 CEP350 MAL S100A2 CLDN4 H1-2 COL6A2 KLK10 DENND10 RFTN2 CHCHD6 EPHX1 ARL6IP1 TRIB1 ZNF277 NINJ1 JSRP1 GAL3ST1 HIVEP3 PMP22 GJB1 ATP5F1E ACTA2 GATA2 HLA-DRB1 TRIM2 FLNB AHSP AQP3 HSPB1 FAM229B LDHA DUT ANTXR1 TGM2 TAP1 KLK7 SCG3 PSMC2 CD44 HLA-F CENPM TRIM44 NNAT LAMP2 APMAP COPS9 MSMO1 DUOX1 AMN ROCK2 PON2 ITM2B GBP2 CFD FOS SCGB3A1 BST2 PCNA DUOXA2 PIGR EZR SDF2L1 ACTN1 NUCLEOLIN SRGN ILF2 SLK BASP1 MMP16 MALL SPP1 SLC5A12 CDKN3 UHRF1 TYRP1 FOXJ1 POSTN PEPD TMT1B ALDOC DUSP1 CRHBP TNFAIP6 FAM178B PHGR1 PSCA PSMA3 HLA-DQB1 NHP2 NREP RASD1 TAFA2 RSL24D1 SEL1L MX1 CCDC85B LAMP3 UPP1 ERMN OLFM4 ORC6 TIMM8B RFC2 ARL4D CALR SERPING1 LGALS1 EIF1B ELAVL4 CAPSL FMO2 AGXT2 BCL2A1 MSMB ABCC4 PSMB3 VAMP5 CRELD2 NRDC RUVBL1 PDK1 SOCS3 GLCCI1 CXCL1 GAMT MTSS1 CD74 GOLGA4 MBOAT7 SENP6 LETMD1 ZC3H12A CAPN3 CCT7 MIF CA2 WARS1 STC2 RAB11FIP1 HNRNPA2B1 DPCD ABHD14B GBE1 KRT6B CEACAM1 ZBTB43 B2M CD84 MYDGF RAB32 H2AZ1 MAL2 BCAM FAM3D HMMR IGF2BP2 DUSP5 KLF2 MGLL ICAM1 VMP1 CD82 CXCL12 IGFBP7 HSPA1A SIL1 RAB33A NEB CP PCLAF SERTAD1 LMNA TMEM59 MDH1 ANKS1B MCTS1 SMIM10 CFLAR TASOR2 DCBLD2 TXNIP NDUFA12 PSMC4 ABCA2 ZNF91 PRDX2 LTF TPM4 ALOX15B FIBIN HSPE1 MAP1B GLIPR1 GLUL PTPN13 IFIT2 IGLL5 TRPM1 GDF15 HSPA5 CETN2 PGC CPPED1 AURKB S100A8 SNAP25 FAM117A RHAG ZFP36 TUBB2A SMC1A BAZ1B FABP6 SPINK5 PLEK INHBA OXA1L PRSS57 ID2 FAM181B CTSA CKS2 THY1 SLC4A7 ICAM3 HELLS LRRIQ1 PAICS TMED9 TNFSF10 SETD2 WWTR1 KIF9 HEY1 SLBP GNG12 SLC16A9 CXCL10 ARGLU1 QDPR COL1A2 CADM2 ZBTB16 FEN1 S100A9 MCM4 LAP3 OSCP1 DOCK10 TFPI EIF2A CDA SNCA CENPW PFDN2 IRF4 HERPUD1 USP1 CMSS1 NDUFAB1 REG4 ELOVL1 GMPR LRRC23 SERPINB4 FNDC3B UBE2S TERF2IP PFKP NIFK GPATCH4 PLP1 CALD1 KDM5B ATF4 INSIG2 MOXD1 CA9 IFI44 TBC1D16 RRM2 MXD4 NFIA FYB1 OLIG2 DDOST SNAI2 HILPDA CD52 XBP1 APOL1 THBS1 CLDN7 IL1RN DEPTOR NDRG1 NOP14 SFRP1 PSAT1 PLAT CLIC4 MRPL12 PTPRCAP TK1 KMT2A PNO1 FCER1A MT1M EGR1 CEACAM6 CFB SMC4 CCNB1IP1 PDLIM4 CTSE CTSD BCAT1 LRP2 SLC3A2 ZNF622 IFIT1 PSMC3IP GSN IGFBP5 HLA-DRB5 PRTN3 MGP TFF1 PHACTR1 ZFAND2A EIF4A3 PHLDA2 MCM5 PGRMC1 DCT KLF10 SMIM3 S100A11 ANXA3 JAG1 SDCBP CCT2 AGR3 IGFBPL1 SFTPA1 HMGB2 SMCHD1 GCHFR SLC25A5 NAPSA TRIP11 TPM2 TSC22D3 LAT CCDC80 MLLT11 RSL1D1 NAT8 CLIC1 DEPDC1 IGBP1 SOD2 IFITM2 DIRAS3 BAZ2B FOSL1 SFTPC SPINK2 C1S CTSC ATP5MF EXOSC5 TYMS BIRC7 H2AZ2 HSD17B6 TIMP1 NOLC1 PLEKHB1 CDCA8 H4C3 LTA4H EIF3I UBE2C CRMP1 SELENOM CDHR5 FDFT1 ANKRD37 GRIA2 JCHAIN PLPP5 IL1B CAPS HBG1 HBA1 GSTA1 UBE2L6 KLK11 RBP5 HNRNPU CXCL17 CKAP2 TFRC LYPD3 TXNDC15 UBE2H FLI1 IFI44L FASN SNRPG ELANE HBA2 CRIP1 TNFRSF17 MT1F AHCYL1 NFIB PI3 TSC22D1 CLDN10 FTH1 PGM2L1 RIDA TUBB4B SQSTM1 NAA38 CD63 MIDN MCM3 DAD1 CLTRN CMTM5 FOSL2 TNR SFTPD ATP6AP2 NRP2 PIM3 OSTC CPE IFT57 NME1 TUBB3 COX7B COL4A1 CDC123 ZBTB20 NUF2 PHB1 MT3 SLC22A31 GPM6B HSP90B1 KHK RAMP1 SLC44A1 CDCA3 KRT16 KMT2C KRT17 NNMT STRADB MPC2 IFT25 PLLP TP53AIP1 S100A14 TESPA1 RPL21 DDX21 HSPA1B BIN1

Column: CTM2-15-e70319-s013.xlsx-Research_to_compare-Sathe_A_2020
Genes (733): CD44 BHLHE40 CD74 KRT20 EEF1D SFN CLTB GAPDH LDHB KRT8 HLA-C CRIP1 RPS28 WTAP MT1X GADD45GIP1 EIF3K SH3YL1 FTH1 SH2D4A HLA-E ETS2 CXCL3 PSMA5 SMAGP S100A4 MZT2A RPL15 ANPEP TMSB4X S100A14 RAB2A RPL39 PNISR YWHAZ BPIFB1 H2AZ1 PPIA RERE LCN2 DUSP23 C1QBP MRPL18 POMP TRIM54 RPS15 TIMP1 RALY NICOL1 REG1A CIB1 IL32 ARPC3 ENY2 NOL7 RPL24 PMEPA1 ST13 RPS27A S100P PSMA7 PPDPF GSTM3 SLC39A4 BAG3 PSMG2 IER5 GHRL NDUFA3 NOP56 HLA-DPA1 SNRPG MRPL15 RPS12 RPS24 XRN2 ASS1 RPL9 PSMB1 RNASET2 TM9SF3 HES6 KIF5B SCNN1A MTPN MT1E OLA1 POLR2K CD99 TSC22D3 EPCAM ANP32B HSPA8 AZGP1 CSTB SNRPD3 HNRNPH1 TXN HNF4A FABP1 RPL36A MIF RPS19 UBE2S CAMK2N1 SSRP1 ANXA1 TPM1 CHMP4B RPL7A CYCS HNRNPA1 AGR2 RPL35 GSTK1 RPS21 CST3 ANAPC11 MT1G ATP1B3 LAMTOR5 RALA RPS16 HLA-DRB1 DCTPP1 NKTR NAP1L1 TPT1 TMEM45B NUDT8 SYNE2 SEC61G SNX3 CXCL8 CIAO2B CFL1 B3GNT7 PSMB8 JUNB SLC25A6 PARK7 LIPF SSR4 RBCK1 SOX4 NAMPT VSIG1 COX5A CCT6A CBR1 POLR2H FERMT1 CLDN4 MUC6 SQLE SERPINA1 PLAC8 TMSB10 FXYD3 GKN2 RPL21 S100A16 RPL13 ARPC5 GADD45B SRPK1 AP2S1 GSTP1 TSPAN8 NR2F2 CTSD TFF2 LEPROTL1 HSPA1B EIF3H RPL13A TFF3 EIF6 ZNF593 NFKBIA GNAS IL18 SERTAD1 JCHAIN VSIG2 YWHAB RPL27 FOSB GTF2I AKAP9 JUN TOP1 SLC25A5 CDH17 TM4SF1 EIF1 LGALS4 CLTA ATP5F1D ERO1A HSPD1 SRGN MECOM RACK1 MT-ND4 CHMP2B PDCD6 SNRPF RPS7 RPS9 PGA5 GDF15 RNASE1 DNAJB1 UBA52 ANXA10 RPL19 PLS1 ACAA2 B4GALT1 TMEM230 CYC1 C19orf33 TPM4 ATP5ME ENO1 LGALS3 RPS17 RPL11 GUK1 RPL14 NDUFB1 RPS8 FBL NCOA7 RNF7 CKS2 STOML2 SF3B6 RPS26 RPL28 PHB1 MTDH RPS4X LAPTM4B CD24 ANXA2 RPL30 GTF2A2 USP53 RPL37 LYZ CTSS LAD1 SH3BGRL3 CEACAM5 PLCG2 COX6B1 UQCRH SSB SPTBN1 TSPO FAM3B PHLDA1 PIGR SLC25A3 TFF1 NENF LPIN2 JPT1 PAFAH1B3 IFI27 SERPINB1 PHB2 RAD21 SMIM24 CALM2 MT-ND2 MXD1 HLA-DRB5 WDR43 EIF3I DYNLRB1 RPS11 GPX4 NME1 RPL22L1 RTF2 PSME1 MISP NOB1 S100A10 FCGBP KRT19 MRPS26 SNRPE SEC11A ERGIC3 AHCY PSMA3 PLBD1 STAU1 TCEAL9 INSIG1 N4BP2L2 PPA1 PRR13 PLEC TPI1 AREG TNFRSF12A CHCHD10 PPP1R1B RPL29 SNRPD1 SGK1 SDCBP2 ACTB NDUFS5 CLDN3 RPL12 PLAAT3 C12orf75 RPS29 PRDX1 SPATS2L PPM1G SDC4 EGR1 CTNNB1 LRRC75A OPTN RPS18 LY6E HLA-B RPL35A TPM3 CXCL17 TRIM31 ACTN4 LSM4 HMGB2 RPL23 RPL23A BTF3 FKBP1A CCT5 MT-CYB TRIM15 RPS27 MT1M SET ZNF511 CCL20 ZYX RPL5 SMIM22 XBP1 NHP2 YBX1 RPL32 HLA-DMA MT1F MGLL RPL26 MRPS34 FABP5 SPINK1 MUC5AC BCAS1 TFRC ERH RALBP1 RPLP2 HSPA6 EIF3E TKT ATP5MC3 RBM3 RHOB MDH2 BBLN VDAC2 CYRIB FAU CYP3A5 CTSB ADRM1 TRMT112 GOLM1 DSG2 TMT1A H2AZ2 PTMA ATP6V1F RPS13 ELOC DDIT4 RPL36 CACYBP MARCKSL1 PPIB PHF14 LTAP1 MUCL3 PDCD5 LGALS1 DPP7 MYH14 CTSE RSL1D1 ABRACL LSM8 SAR1A PKM PCBD1 CLDN18 SEC62 PSMB9 ABHD2 MYADM AGR3 PI3 LDHA GKN1 GPI SELENOW VDAC1 FHL2 TOMM40 MAL2 CKS1B RPS3 H3-3B RAB13 HEBP2 PYCARD GSTO1 RPL41 TSPAN13 RPL10A RGS10 UQCRQ ODC1 NPM1 KRT17 RHOC CDC42EP5 RPSA MZT2B CXCL1 COX6C SRRM2 DUSP1 VIM NDRG1 SNRPB NBL1 EIF3F SLC40A1 MTCH2 MRPL12 MUC1 ZC3HAV1 ARF6 SOD2 PMAIP1 ROMO1 PABPC4 NUCLEOLIN EIF5A APRT RPA3 ZNF706 MRPL14 DEDD2 PGAM1 B2M UBB MT-ATP6 CD55 SELENOM PHLDA2 SNRPD2 H3-3A MUC2 CD9 RPL4 ETHE1 HSPA5 RPL6 ARLN IFI6 PRELID1 TYMP SKAP2 RPL31 CLIC1 IGFBP7 MGST3 POLR1D TCF25 DDX5 HNRNPAB ISG15 BST2 RPLP1 PSMD7 COX4I1 ABHD11 PSMB3 SSBP1 POLR2J RPS6 HSP90AB1 ZKSCAN1 S100A11 PTMS FUOM RPL10 RCN1 MSMB LSM2 GPRC5A ARPC1B RPL8 SOD1 ZFP36 RPL18A RANBP1 PRSS3 TMC5 OCIAD2 PFN1 TMEM176A ARPC2 HLA-A HMGA1 F12 RPS20 PPP1R15A SNRPB2 HSPH1 PPP1R14B HMGN2 SAP18 MUC13 FXYD5 CLU ZFAND2A IMPDH2 CES2 TIMM13 TUBA1B REG4 RHEB RPL18 NACA EEF1A1 AAK1 MAP1LC3B PTGES3 EIF3M MT2A SRI DBI UPP1 EBPL S100A6 AGPAT2 RPL7 RPS5 PLP2 RAB5IF SERBP1 YBX3 ELAPOR1 FOS NUTF2 EEF1B2 TAP1 SMS PLEK2 SLC6A8 EMP1 SMAP1 RPS23 HPGD ALDH1A1 EIF4EBP1 RPS3A NDUFA12 HSPB1 DONSON DSC2 TSPAN3 UBXN4 KLF4 RPS14 TENT5A PIK3C2G PLAUR CKLF DEK RBM17 PDZK1IP1 PSME2 JUND TAF1D TMEM147 MIDN HDGF SMIM14 SCAND1 PFDN2 PRELID3B RPL17 RAN MYL12B HINT1 CXCL16 SLC44A4 DNAJC15 GLUL CEACAM6 ATP1B1 AURKAIP1 GNG5 KRT7 RPS2 CCT3 RHOD COXFA4 PKP3 DYNLT1 CA9 PARP14 RNF213 OAZ1 IFITM3 SPINK4 CYBA PA2G4 BANF1 NOP53 TESC SUMO2 CHCHD2 MCL1 NDUFB9 TMEM106C PGK1 MIB2 CAPN8 C19orf53 MALL CDV3 SEM1 PDLIM1 IFITM1 HSPE1 MRPS12 LSM7 SERPINB5 DYNLL1 RTRAF COX6A1 COXFA4L3 NPC2 NDUFC2 HES1 PGA3 RPLP0 FTL PGC CYSTM1 MARCKS BAX HLA-DPB1 TRIB1 RPL3 RPL27A GGCT ANKRD11 TUBB RPL38 PHGR1 TNFAIP3 NPM3 RPS15A IGFBP2 PERP UBE2L3 RAB25 TUBB4B PSCA UBE2I CA2 ACTG1 STARD10 ATP5MC1 PGA4 HTATIP2 SIVA1 HIGD2A CPNE1 MT-ND3 TALDO1 HLA-DRA RPL22 TMA7 CCT2 TOB1 HOOK2 RPS25 PSMB7 RAC1 IFITM2 EDN1 KRT18 GTF3A HMGB1 PSMB2 PLAAT4 SNU13 CNIH4 CARHSP1 CLDN7 CBX3 PSMA4 GPX2 MT-ND4L RABAC1
